Paper: PMC2567866
Source: Rummagene, which extracts columns of genes from supplementary tables. Genes are given as human symbols even where the study used another organism, and not in the table's order.

Column: v1.xml-Table_1-Gene_Symbols
Genes (7): CLEC4A, IL1RAP, PCDHB10, PCDHB8, PTPRR, TM4SF4, TNFSF4

Column: v1.xml-Table_1-Tumor_Coverage_by_Cluster_Analysis_Grouping_See_Figure_1C
Genes (8): CEACAM6, FCGR1A, HLA-DQA1, IL1RAP, MS4A4A, PCDHB10, PTPRC, TM4SF4

Column: v1.xml-Table_1-Unnamed_3
Genes (6): FCGR1A, MS4A4A, PCDHB10, PCDHB9, SLC2A13, SLCO1B3

Column: v1.xml-Table_1-Unnamed_4
Genes (5): ASGR1, FCGR1A, IL1RAP, SLCO1B3, TGFBR1
